Paper: PMC8807619
Source: Rummagene, which extracts columns of genes from supplementary tables. Genes are given as human symbols even where the study used another organism, and not in the table's order.

Column: 41392_2021_807_MOESM1_ESM.docx-0-Gene
Caption: both were significantly decreased in TAMs compared with spleen macrophages (Fig. 1a, Supplementary Fig. **1a–c**)  Supplementary information
Genes (13): G6PC1, CXCL9, CX3CL1, IL10, CD274, RPL13A, CXCL11, CCL5, IDO1, MRC1, PCK1, PC, CXCL10
